Paper: PMC12827350
Gene lists read by software from the paper's tables and supplementary files (Rummagene). Names were converted to human gene symbols, whatever the organism studied; row order is not kept.

Column: 41419_2025_8308_MOESM1_ESM.docx-2-Human_Gene
Genes (15): ACTN4, ALB, AP2A2, AP2B1, ASS1, ATP6V1A, CLTC, HNRNPU, HSPA8, MYH9, MYO1C, MYO6, SCIN, SYNCRIP, VIL1
